Gene lists read by software from the paper's tables and supplementary files (Rummagene). Names were converted to human gene symbols, whatever the organism studied; row order is not kept.

Genes (6): ACAN, COL1A1, COL2A1, TAGLN, TNC, TPM3
Column: v1.xml-Table_1-Gene

Paper: PMC11610718
